Paper: PMC13651206
Source: Rummagene, which extracts columns of genes from supplementary tables. Genes are given as human symbols even where the study used another organism, and not in the table's order.

Column: 13046_2026_3783_MOESM1_ESM.docx-0-Unnamed_0; 13046_2026_3783_MOESM1_ESM.docx-0-Forward_primer_5_-3
Genes (6): GAPDH, HLA-A, HLA-B, HLA-C, IRF8, NRGN
